Paper: PMC12391576
Source: Rummagene, which extracts columns of genes from supplementary tables. Genes are given as human symbols even where the study used another organism, and not in the table's order.

Column: 12672_2025_3232_MOESM4_ESM.xlsx-Sheet1-Unnamed_1
Genes (1058): BMP10, RPS16, MLXIPL, PLPPR1, GLYAT, GPM6A, PLEKHB1, OASL, PLCXD3, PLEKHO1, CREG2, KRT27, ABHD6, GNMT, RCOR2, PTDSS2, DYNLL1, GNAO1, CHST7, TRIM54, KMO, PDE9A, INS-IGF2, AKR1C2, MAOA, LINGO4, ADIG, C14orf119, TMC6, IYD, PRMT2, CYP4F2, CRIPTO, TAT, SH3RF2, ESR1, C3orf85, SPACA7, CT47B1, SIX2, ANKRD13D, STK32C, CENPX, NDRG3, PPARGC1A, FAM53B, HID1, CYP2A13, HDAC7, SLC10A1, PDLIM7, PTGES3L, SCP2, PHF21A, B3GALT4, SLC46A3, SLC36A2, CDIP1, AKR1A1, SDSL, CUTA, RPLP0, CMTM3, FAM149A, MTHFD1L, ACACB, HNRNPA1L3, UGT1A6, DAPK3, DYNLT1, PPP1R14B, TTYH1, PLA2G5, HMGA1, PRMT1, SUCLG2, TBX10, SSX1, PHF7, PIK3R6, HSD17B6, S1PR5, TIMM8A, TMEM51, LPA, PDZRN4, LCMT1, MOCS2, RTP3, ACOT13, NPEPL1, LDHD, C8A, A1BG, FAM163B, SNRPD1, BAX, HNF4A, LPAR2, CYP2B6, EPHX1, RALY, MVK, ANGPTL6, MFNG, TTR, HRCT1, KNG1, CHD3, QPRT, MAGEB17, SNRPA1, RPL18A, ABCC10, LIMK1, MOCS1, ZNF581, MOB2, PRPSAP1, RPS27, SLC22A1, AZGP1, ALDH2, G6PC3, PLXNA1, RPL27A, ACSM2A, ASL, CDA, UBE2Z, NUDT7, MTHFD1, FAM107A, RGSL1, GADD45B, TTLL4, PROZ, HAO2, CLYBL, EHHADH, RIDA, PIPOX, DHH, NAT14, ILRUN, FAM184A, AQP9, PAIP2B, CDCA7, RNF43, TDRD15, TRAPPC4, SLC7A7, SLC27A2, SLC16A1, MFAP4, NME6, NAGS, ETFDH, PTHLH, CTH, EVA1B, MFSD2A, SULT1E1, ACAA2, TEAD2, ACAT1, RNF24, GREM2, FXYD1, RCE1, HP, IER5L, RCL1, F13B, USP2, IMPDH1, NXT1, SAA4, STARD3NL, SERPING1, HCN3, EEF1E1, SMARCAL1, SLC52A2, HNRNPA1, GBA3, FIZ1, ARFGAP1, UGT2B10, NT5DC2, PRKAG2, TMPRSS13, PELP1, ZBTB18, SLC38A4, PDE2A, HPD, NDUFAF1, HOMER3, RPS3, SNTA1, CMC1, SLC17A3, PCYT2, ZSWIM1, GSK3A, SNRPB, BEND3, TBCA, NAGK, GOT1, CYP26A1, TMEM74, STRIT1, MCUR1, ZIC1, BHMT2, PCCB, SLC25A10, CCDC196, COL9A2, FZD2, GYS2, GALNT6, MAPRE1, SERPINA10, SLC2A9, FBXO43, CD24, NUGGC, CCDC88C, MAT1A, FGGY, PCK1, AVPR1A, CYTH2, RETREG1, ABCA9, MYRIP, PXMP2, ADRB2, PFDN5, DEDD2, TMCC1, ESM1, RPS8, MCHR1, SLC1A1, RPL41, CDKN2C, HM13, SVEP1, ACOT6, RPSA, PRODH, TCF7, ASCL2, STEAP1, UGT1A7, CES1, CCDC38, SSTR3, SERPINA12, STK17A, RNF166, ADH1A, HPX, TRAPPC1, TMED3, SERTAD3, SPP2, SNRPA, SLC28A2, RPS19, SEC14L3, OMD, TFAP2E, NTF3, FRAS1, PSMG4, EIF2S2, ADGRG7, TRIM17, PAPSS2, ORAI2, STK11IP, HAPLN3, ANP32B, SH3BP1, SDS, SLC25A15, PLG, RPL18, BMF, MTHFS, SRC, OR8A1, MASP1, AGXT, SLC7A2, MOB3A, PPRC1, TNFRSF21, QSOX1, APBA1, CCL16, RAMP3, PGLYRP2, DNAH17, TAF1D, FCN3, KCNB1, CAPN11, ZNF385A, TIGD3, TEX264, ATP6V1F, KCTD17, SHMT1, SINHCAF, MKKS, CYP39A1, HHAT, SLC27A5, IGDCC4, SMPX, SMARCA4, METTL9, RPL27, C3, TMEM216, ABAT, DGUOK, PGF, DLGAP4, DOK1, PRR27, LDB2, PRDM9, ZNF579, GCGR, ARHGAP39, GYG1, SPPL3, BMX, IFRD2, ALB, FKBP10, RPS6, ALDOB, DBNL, DMAC2, EMP2, BATF3, TMEM44, CYB5A, NACA, MSMO1, IDO2, DNASE1L3, TRIP10, DPP4, CYP11A1, BANF2, RNF152, JADE2, ADORA2A, XAGE1B, FITM1, MTA3, GOT2, ADGRB1, CPNE1, BCO2, EMG1, RPS27A, SPHK1, CNOT11, CHRM2, CTNNA3, ANP32A, CD14, SLC22A11, RNF217, ELOVL6, ZNF296, APOA5, RPS3A, RPL7A, CCDC177, ADH4, CLIC1, SACK1D, PDRG1, SRD5A1, DCN, CHMP4A, S100A11, TUBA1A, APLNR, SARDH, TMEM147, ARPC3, SLC25A52, CEP89, RAB6B, QRFPR, ERCC1, FERRY3, ITGAE, LAMA2, STEAP4, TDO2, RPS4X, C1S, PEX11G, ADHFE1, GGH, TAL1, SDC1, POC1A, IDH1, DPT, PLCG2, MMAB, SP5, DTNBP1, ENG, RGS10, HDAC2, ZNF526, SLC22A12, METTL16, C1orf54, ETNK2, STEAP2, ZNF766, VIPR1, CYP4A11, LAMP5, CILK1, PON1, UGT2B4, GPT2, MASP2, DHODH, DNMT3A, TNXB, RPS2, SORBS2, LRRC52, SPIB, SMOX, MRC1, IL33R, SPX, LIN7A, GMNC, PCK2, CCDC97, SARNP, DMKN, SLC41A2, KDELR1, PFKFB1, XAGE1A, ABHD1, GPD1, ABCC2, GCH1, ABCA8, GALNT15, NAA80, SLC25A34, NCK2, KANK3, TMEM150B, ARID3C, BNIP3, PLGLB2, LIMS2, SEMA4D, TBX19, MAN1C1, BMPER, OGG1, CAT, SSX2B, CYP2C8, NOP56, AKR7A3, NBEAL2, BLMH, C1R, LEPR, HDC, GPR158, C13orf42, CERS1, ZNF716, FDX1, DBI, RCAN1, DDX39A, H2AX, NICOL1, ABCC6, HRG, TLL2, ATP6V0E2, EPHX2, RHOG, ONECUT2, CES2, ABCB6, GLUL, YWHAZ, ZG16, AP4M1, DPH7, RPS13, METTL25B, PAH, ARSL, GLS2, GSTM4, DIO1, ACMSD, ITPA, MANBAL, ATP23, AKAP8L, BNIP1, AADAT, CMTM7, TUBA4B, TRIM65, XDH, TMEM82, MRGBP, ANGPTL1, ABCB11, BMERB1, PRKX, CMBL, CD63, ODAM, COMMD7, CBS, GCKR, FGG, TESC, PNPLA7, ARHGEF2, ALDH6A1, SPC24, CNGA1, DNAH6, CTXN1, E2F7, CAST, FMNL2, CLEC3B, EFEMP1, SOX4, SYT9, CYP2A6, DHRS13, MARCKSL1, FBLN5, TLCD5, FKBP1A, FGA, RUNDC3A, CYP4F3, TGFB1, GPLD1, LSM8, TTC36, BDH1, GLIPR2, SLC1A5, MAGED1, SUPT5H, F2, HOXD10, HMGCS2, P3H4, MIP, IKBKE, ARPP21, ECI2, UROC1, ENTPD8, RABL6, LINGO1, SOD1, PFDN4, NOCT, STXBP6, GEMIN7, JPT1, GRIN2D, SPRYD4, TIMM22, NUTF2, FOXRED2, CERS5, TMSB10, CHP1, LCN6, TRPC1, CRHBP, PTP4A3, ABCB4, PHYHIPL, TTC9, ENO2, OTUB1, RPS5, C4orf54, OGN, FUNDC1, CNDP1, HMGA2, LCAT, RBM24, SMG9, UBA2, CECR2, TLCD4, CYP1A1, GDF11, SRRT, MGST2, FOXA2, NAP1L1, EPHB3, PRAMEF33, TRIM28, FGB, PRG4, OR1F1, CYBA, TIMM9, PLEKHG2, DMGDH, DNAJC18, NAMPT, SCML1, GPR17, GALNT8, CBR1, TMEM258, SLC25A25, RPS24, GABARAPL1, CD300LG, SNRPD2, SIGMAR1, RPL6, WDR54, BLOC1S3, POU2AF3, F12, ALDH3A1, POLR3G, CYP4A22, UBE2I, ADRA1A, SMYD5, RPS21, CYP2A7, FETUB, TGIF2, F9, MCC, GNA14, RGN, HNRNPL, TCF3, CARD9, CFHR4, SHISA3, ADH5, MCRS1, BCKDHB, GPT, CHST12, ASPG, CYP7A1, SERPINH1, KLKB1, MYO3B, NUPR1, ZNF394, RCC2, ADH1C, DAO, B4GALNT4, ALDH1L1, MAPK13, ANXA10, CARD18, TBC1D10B, OGDHL, AKR1C8, SLC16A10, REN, SUMO2, ATP5MC2, ASPSCR1, TPM4, RPS7, COQ8A, PLGLB1, IFT25, CYP2C9, THUMPD2, FHL3, DCXR, HAL, ADCY1, CDK7, APOC3, FBLN2, SHF, SLCO2A1, TCOF1, SEPHS2, GSTA3, PIM1, MMP11, LRRC45, C6, KHDRBS3, TEK, IVD, BCL11A, ATG4B, SLC38A6, RPL3L, CPB2, ASS1, OXTR, ALDH8A1, C8B, TMEM132A, DHRS1, TEAD4, C17orf58, CKAP4, NQO2, SLC22A25, INSIG1, ARID3A, SUV39H1, NR1I3, CPT1A, ARL4C, P2RX4, EIF3D, ABCA6, CRLS1, GLTP, DEFB132, RNASE4, XAGE3, DCTN5, MAP3K5, RPL13A, MMUT, FYB2, B9D2, FTCD, COLEC10, ST8SIA6, FAH, ACADL, CLSTN1, TAX1BP3, GDPD3, PRAMEF10, FAM117B, POLR2H, ACOT12, MBOAT7, GHR, CHPT1, INMT, LPCAT1, MDFI, CTHRC1, HDDC2, RPS12, SMPD2, WASHC3, KCNF1, ZBTB16, MOGAT2, MTARC2, RPL35A, CYP4F11, PPP1R16A, CBX3, PNMA1, TKT, RPL28, HIRIP3, SLC4A11, CAP2, FAM222B, MTTP, SELP, SERPINA6, MED22, EMILIN2, RPS11, MSRB1, SERPINA11, TPD52L2, RNASET2, PON3, OSGIN1, SPACA1, ISYNA1, RBPJ, MLYCD, FGD3, KLF15, CA2, FBP1, INSL3, DBH, ACAA1, GSTZ1, CWH43, TP73, MTMR4, PAGE4, NFE2L3, ECHDC2, HSD11B1, CCDC170, SNU13, ACO1, SLC45A4, SF3A2, PTOV1, COL25A1, MRPL17, STX6, HADH, SORD, SOCS2, COPS7B, RFNG, MGST1, SULT2A1, TIGD1, RPLP2, ACSL1, CCDC127, HGD, UGT1A9, C7, SLC61A1, SLC26A6, BKGD, SLC25A47, TMEM37, AASS, MED27, OTC, SLCO2B1, UPP2, CCBE1, MACROH2A2, MIER2, SH2D2A, MICAL1, TLX1, CPPED1, AMDHD1, GALR3, SKIDA1, C3orf18, VSNL1, DUS1L, RND1, CYP4F12, SEC14L2, ZNF580, ARPC2, DBN1, ARPC4, ETNPPL, STEAP3, NTAQ1, PPP2R1A, CCL14, SLC75A1, CISD3, TBX3, STARD5, TK1, PRAMEF15, RPL19, TTLL1, XXYLT1, DCUN1D5, PRMT2IP, HHIPL2, APOF, EPS8L1, RACK1, PACS1, GDA, DPYS, VWA5B2, PDE7B, QDPR, CHMP4B, ASPDH, EBP, TTC39C, LIMD2, GALNT16, PKM, CFHR3, TFR2, CFL1, SPACA6, TMEM64, BHMT, TYRO3, SEMA4A, CYP8B1, RDH16, RPL23A, ACTG1, SPCS1, CSN2, FNDC5, SRD5A2, GCDH, PER1, SSX5, NR1I2, RNF149, TCEA3, HAO1, GPR146, YDJC, ARL2, SFT2D1, SULT1A1, TLCD3A, TRMT1, PFDN6, PIGU, TPM2, ASB1, GIT1, MPZL1, ATP2C2, ARG1, RHBDL1, GAL3ST1, B3GNT8, LMNB2, RBP4, BRIX1, BAG2, LTB, TMSB4X, HOXD9, CDO1, PAFAH1B3, CPS1, SULT1A2, CNKSR2, HAMP, CYP4V2, MARCKS, C1QTNF3, RHBG, SGK3, TERT, WNK2, COL18A1, FBL, ACSS3, GLYATL1, CSRP2, TFPT, SPRING1, LZTS2, NRF1, SERPINC1, HMCN2, DAZAP1, AGXT2, SLC26A1, F11, DGKZ, TM6SF2, SPATA46, PFN1, PRXL2A, RAC3, RPS9, VASP, HES6, CDCA4, CTDNEP1, BCAS4, AVPI1, G6PC1, NAT2, KRT19, ABHD14A, DUSP22, SRL, HSBP1, AKR1D1, MARCHF3, GLO1, DPM3, PHLPP1, ATIC, SMIM14, ACKR5, ARPC5L, HOXC4, CBX6, VEGFD, SSX2, UBE2M, MAGEA1, HSD17B13, SCML2, TBKBP1, FAT4, SLC47A1, RPL9, ACSM5, CORO7, TMEM14A, CSNK2A1, RPL23, TGM3, HAAO, PIR, SSBP4, TMEM220, SQLE

Column: 12672_2025_3232_MOESM7_ESM.xlsx-Sheet1-Tabel_S6_The_ligand-receptor_interaction_network_consists_of_913_gene_nodes_and_20_020_interactions
Genes (912): ACADSB, GOT1, PDE4A, OAT, CMPK2, SI, ADCY5, NME1-NME2, NT5M, TXNRD1, PIP4K2B, PLCB4, PAFAH1B1, POLR2K, RRM1, ALDH5A1, SARDH, ARG1, PAPSS1, PLCD1, CYP26B1, POLR2F, ACADL, UGT1A4, AMPD1, PAFAH1B3, CBR3, HMGCL, ALOX5, GNMT, GSTM1, GLUD2, SPHK1, GALC, CANT1, GPX2, EHHADH, PFKFB2, PIK3CD, ADCY4, PGP, PLA2G15, PLA2G6, MIF, CYP2C8, GLDC, PLCB2, LPCAT2, HK3, PDE3A, CYP4F2, TREH, HPRT1, PDE10A, GAMT, CYP2C19, LDHB, LPL, HADHB, TRDMT1, MTMR6, AK1, NPR2, LCAT, NT5C3A, CYP2C9, NAGK, AKR1C4, GCK, SGMS1, DUT, SULT2B1, PCCA, NUDT9, PTGES, GMPR, UMPS, POLR2G, GALK2, GCLM, PFKFB4, POLR2D, PLCB3, ITPA, SEPHS1, CKMT2, NEU3, HAAO, HEXA, PLD2, PRODH2, CYP2A7, LDHC, NUDT2, ENTPD4, AGMAT, XDH, OXCT1, LYPLA2, PTGIS, IMPDH2, POLR2A, B4GALT6, CES2, CES5A, AMY2B, KYNU, SHMT1, NADSYN1, GNPDA1, MAT2A, DPYS, ENPP2, ME3, HNMT, ME1, LPGAT1, AK4, DDO, AKR1B10, GPX5, GPD2, HMGCS2, INPP5A, CYP3A7, GLUD1, PDE2A, TXNRD2, LPCAT3, GBE1, AGPAT1, POLE3, LCMT2, PLA2G2E, AGXT, PIK3C2A, ACACA, TDO2, MTMR7, DLAT, AACS, PHGDH, MINPP1, GK2, CYP2C18, CDO1, MTHFD1, POLR3H, PLCE1, AZIN2, DCTD, OTC, PTGES2, TK1, CAT, GPX4, CMPK1, GNPDA2, PGM1, DGKG, PGM2L1, CHAT, ALOX12B, LDHA, ENPP3, ETNK2, DNMT1, ENPP7, ENTPD2, PIP4K2A, IMPA1, SULT1A1, PLA2G5, B4GALT2, GMPS, AANAT, ASNS, CP, MTMR2, PNPLA4, CYP4F3, CPOX, UGP2, POLA2, POLR2B, CA14, ALOX12, CSAD, BDH2, GFPT2, CYP4A11, RDH8, ADCY10, WARS2, PIP5K1C, PIK3CB, CA9, GLS2, RDH5, POLE2, POLR2L, MLYCD, ALDH3B2, HADHA, DBH, NANS, CPS1, AGPS, MTAP, ADCY3, INPP4B, POLR1C, ACY3, ACAT2, GGT6, DMGDH, LTC4S, PRIM1, PCYT1A, MGST2, ITPKA, PCK2, NIT2, FTCD, ALDH3A2, GNE, PLA2G4B, CYP2U1, ENTPD1, ECI2, GDA, DGKA, FMO3, BCO1, POLR2E, PYGB, TPH2, NUDT12, PDE6D, GSTM3, NAT2, CS, AOC2, PMM2, ADCY6, PIK3CA, CHPT1, PFKFB1, LAP3, GSTM5, PGM2, HK1, ACACB, CBR1, CYP1A2, ALOX15B, ACSL4, HAO2, SPTLC1, MPI, TYR, CKM, POLD2, CTH, PIP5K1B, DHRS3, BLVRA, ADA, TH, UGT1A1, DGAT2, CTPS2, HMOX2, BHMT, EPHX1, ACSM4, HIBCH, DTYMK, GCLC, ALDH6A1, DGKE, AGXT2, AK5, ACSS3, PGD, DEGS1, ALDOA, CYP2A6, CA7, UPB1, ACSL3, PNMT, MAOB, DHRS9, SMS, FADS2, SGPL1, CYP2E1, SULT1E1, GSTK1, URAD, NAGS, SCLY, PDE9A, ADCY9, EARS2, PNLIP, PDE4D, PDE8A, NAT1, CA5A, UGT2B10, GNPNAT1, PIP5K1A, MGAM, PAICS, ARG2, PPAT, PLD1, TAT, GPX3, DGKB, SUCLA2, CA3, SUCLG2, QPRT, PIKFYVE, OCRL, ADCY1, ACP2, PAFAH2, DHDH, PLA2G2D, ACSM1, GSTP1, MBOAT1, UGT2A3, MTMR1, MDH2, GMPPA, DNMT3L, RDH12, ARSA, KHK, AKR1C3, UGT1A7, GSS, PDE1A, ODC1, IDH1, ACADM, NT5C, CHIT1, AMY1C, GOT2, GPT2, DGKH, ACER2, HGD, PLCB1, SYNJ2, POLR2J2, HMBS, CEL, NOS3, COMT, ADK, ADPRM, UGT2B17, HCCS, ASAH2, DCT, ENTPD6, POLE4, CYP2J2, SUOX, PRPS1L1, MARS2, GSTA2, SAT2, CA2, NT5C1B, LDHD, MDH1, AMPD2, RETSAT, HPGDS, LRAT, CA1, NME3, PTGDS, GCDH, ALOX15, UGT1A10, HMOX1, TK2, NMRK1, NMNAT3, SYNJ1, APIP, GSR, DAO, PYCR1, PDE7A, PRIM2, GBA1, CERK, HK2, NOS2, ACP5, ITPK1, DEGS2, LIPF, UGT1A6, GPAM, PLCG1, GYS1, INPP4A, ASAH1, PDE4B, SORD, PSPH, LCLAT1, PIK3CG, UPP1, AHCYL1, CMAS, NT5C2, SMPD3, PIK3C2B, INPPL1, GPT, AOX1, FHIT, ADCY8, OXCT2, ASPA, RDH11, MGST1, ACAA1, CDA, UCKL1, HDC, ALDH1B1, LCT, CDIPT, CKMT1A, IDO1, SMPD1, ACSL6, SAT1, ACSS2, AWAT2, FTMT, MAT2B, ANPEP, GPD1L, CKB, ACADS, PLA2G3, NME4, ABAT, OPLAH, HPD, MGLL, SMPD2, METTL6, SRR, GRHPR, UGT1A8, PDE8B, DLD, DPYD, GPX6, UGT2B4, PIK3C3, ALDH1A1, GAD1, PAH, GPI, GUCY2F, IPPK, LTA4H, NPL, POLR3A, GUCY1A2, UAP1, ACSM5, GLS, SPTLC2, AMD1, ALDH1A2, AK7, TXNDC12, HAGH, AGPAT2, PLA2G10, ALDH3B1, PLA2G12B, NPR1, CPT1C, CA6, SEPHS2, IDH2, MIOX, PMM1, PLCD3, PRPS1, CAD, UXS1, FMO1, PDE6A, NEU1, MMAB, PC, BAAT, ASL, GSTM2, CTPS1, POLR3C, ENPP6, ADCY7, PDE3B, POLR1E, HYI, LPCAT4, POLA1, UGT8, RDH10, INPP5J, ME2, GPX7, PGS1, INPP5B, DDC, AMPD3, PAPSS2, GSTA1, PCYT2, PTGS2, PDHB, NME2, CHKB, NME1, PRODH, HEXB, PCK1, CYP3A4, ALAS1, ACOX3, ACO2, POLD4, CPT1B, GSTZ1, PLA2G4E, GMPPB, POLR3B, AMY1B, DGAT1, CHKA, LIPC, AMY1A, LALBA, GMDS, UGT2B11, NAMPT, PKM, NOS1, ACADVL, FECH, NEU2, OGDH, SGPP1, ALAD, OGDHL, RPE65, GSTA4, GLUL, FPGT, TBXAS1, ACER3, ENTPD5, G6PC2, POLD3, MTHFD1L, NEU4, PLCG2, GAA, GUCY2D, ACOX1, RRM2, CYP1B1, UGT2B28, PHOSPHO1, GSTT2B, ATIC, CD38, LDHAL6A, POLR2C, LIPG, ADI1, DGKD, AMDHD2, GLA, PNPT1, PNPLA3, ADO, CES1, BLVRB, CA12, UROS, DGUOK, PTDSS2, GSTA3, PDE6B, TPI1, CA5B, BDH1, HMGCS1, ADH1C, PFKP, TYMS, ALDH2, MAOA, CKMT1B, ADH6, UGCG, PLA2G2F, UPRT, EPHX2, CYP2B6, AKR1C2, NME6, L2HGDH, GGCT, ACER1, GUSB, POLR3K, ALDH18A1, GART, COX15, AKR1A1, POLR3D, TPMT, KDSR, ITPKB, PLA2G7, ENOPH1, P4HA3, PLA2G12A, APRT, UROD, GALE, SUCLG1, METTL2B, CHST11, ASMT, GK, DHODH, DGKZ, INMT, PDE1B, GAD2, AGPAT3, DHRS4L2, SPHK2, INPP5K, ADH7, AK3, ALDOB, PRPS2, FMO2, GCAT, ALDH7A1, HAO1, GFPT1, LCMT1, ADH1B, NANP, CYP2S1, PHPT1, HAGHL, TPH1, PDHA2, UGT2B15, SDS, LYPLA1, ALAS2, TYMP, ACYP2, MBOAT2, GGT7, POLD1, CYP26A1, GATM, PTDSS1, NMNAT2, ASS1, AGL, FMO4, PISD, ALLC, ACOT12, GALT, CPT1A, INPP1, RFK, GSTO1, PDE5A, PKLR, FMO5, RDH16, ALDH1A3, PLCZ1, CHST13, PDE7B, AKR1B1, NT5E, LPCAT1, PYGL, PI4KB, PRDX6, CDS2, GPX1, RENBP, PAFAH1B2, PIK3C2G, NNT, P4HA1, AHCYL2, NNMT, PDE1C, ENTPD3, MGST3, ACP1, CA13, ACSM2A, POLR3F, SULT1A4, NME7, PPOX, CYB5R3, ECI1, CRLS1, GYS2, POLR2J3, AFMID, ACSL5, DHRS4, BPNT1, PCCB, GMPR2, NUDT5, HEMK1, AOC3, ADH1A, MBOAT7, CYP3A5, SHMT2, GLYCTK, PDE11A, AOC1, GUCY2C, ETNK1, ADSL, CHST12, FBP2, POLR3G, AK2, PYCR2, GSTA5, PDHA1, FTH1, CYP2A13, PLA2G2C, B4GALT1, PNLIPRP1, UCK2, UCK1, POLE, CYP3A43, POLR1D, IDO2, PTEN, GSTO2, PLA2G4A, IMPA2, AGPAT4, DNMT3A, UGT1A9, TRMT11, POLR1B, CHDH, MPST, CYP26C1, PFKM, DCK, GLB1, PNP, FBP1, ADCY2, AKR1C1, GPAT2, AMY2A, SGPP2, HAL, ACAT1, SMPD4, CHIA, PIP4K2C, PTGS1, BST1, PLA2G1B, GGT1, MAT1A, UGT2B7, PLCD4, ACO1, LDHAL6B, ACMSD, PI4KA, ADH5, ACHE, GLO1, POLR2J, MCEE, PFKL, NT5C1A, IPMK, POLR2H, PYGM, FLAD1, PCYT1B, AHCY, COX10, ECHS1, ACSS1, ADH4, NME5, GPD1, POLR3GL, MTR, AMDHD1, CNDP1, SGMS2, CA4, PSAT1, UPP2, NADK, CYP4A22, ENTPD8, ALDOC, AGK, PDE6C, ACAA2, GSTM4, CDS1, GNPAT, SULT1A2, UROC1, PFKFB3, IMPDH1, GUK1, ACP6, ACSM3, POLR1A, MTHFD2, CYB5R1, POLR2I, ACSL1, DGKI, ACYP1, ISYNA1, SRM, ALDH9A1, CPT2, GANC, ALDH4A1, CA8, PEMT, FAH, TPO, TYRP1, DGKQ, PLA2G2A, CYP2D6, IL4I1, AMT, MTHFD2L, AADAT, ACY1, GAL3ST1, PIPOX, NMNAT1, SULT1A3, PGM3, GALK1, ENPP1, G6PD, KMO, INPP5E, ALDH3A1, HADH, RRM2B, GGT5, JMJD7-PLA2G4B, P4HA2, CYP1A1, UGDH, DNMT3B, CYP2F1, PFAS
